Source: Rummagene, which extracts columns of genes from supplementary tables. Genes are given as human symbols even where the study used another organism, and not in the table's order.

Genes (24): BIRC5, CCNA2, CCNH, CDH13, E2F1, ELK3, EPHB4, FLI1, HLF, IFNGR1, ING1, ITGB4, MLF1, PML, RAD51, RAD52, RAD54B, SPP1, TERT, TFAP2C, TK1, TOP2A, VEGFB, WNT2
Column: v1.xml-Table_1-Gene

Genes (10): BRCA1, BRCA2, CHEK1, MSH2, MSH6, RAD51, RAD52, RAD54B, RAD54L, TOP2A
Column: v1.xml-Table_3-Gene

Genes (36): AXL, BCL6, BIRC5, BLM, CCNA2, CDC25A, CDC25C, CDH11, CDK4, CDKN2C, COL18A1, DCN, DEK, E2F1, E2F3, ETS2, FOSL2, FYN, HMMR, IFNGR1, ITGB4, JUNB, MAF, MCF2, MLF1, MYBL2, PBX1, PCNA, PDGFRA, PDGFRB, RECQL, TK1, TYMS, WEE1, XRCC2, XRCC4
Column: v1.xml-Table_4-Gene

Genes (21): ATM, BAX, BRCA1, ERCC1, ERCC2, FAS, FPGS, GTF2H2, MGMT, MLH1, MSH2, MSH6, PIK3CA, RAD51, TOP2A, TOP2B, TP53, XPA, XRCC1, XRCC5, XRCC6
Column: v1.xml-Table_5-Unnamed_0

Paper: PMC2972254
